Paper: PMC7733687
Gene lists read by software from the paper's tables and supplementary files (Rummagene). Names were converted to human gene symbols, whatever the organism studied; row order is not kept.

Column: main.nxml--Complement
Caption: These studies generally conclude that excess complement activity can contribute to severe disease pathology (**Table 1**)  Summary of Serum Complement Concentrations in COVID-19 Patients versus ControlsC1qMBLC3C3aC3cC4C4dC5asC5b–C9
Genes (4): MBL2, C3, C4A, C5
